Paper: PMC9849224
Source: Rummagene, which extracts columns of genes from supplementary tables. Genes are given as human symbols even where the study used another organism, and not in the table's order.

Column: 41467_2022_Article_33626.nxml--Nearest_gene
Caption: used an in-house pipeline based on eCAVIAR70 to evaluate colocalization of IURD loci and 2,8**6**  IURD genomic loci credible sets shared with other FinnGen endpointsARNTIL18RAPMIR4435-2HGNFKB1WDR36SLC22A4IL33NEK6ABOGATA3EMSYLTBRRAB5BSMAD3CLEC16ATNFRSF13BIKZF3HORMAD2
Genes (9): DUSP10, FADS2, NRXN3, ITGAL, GAS2L2, IL7R, CCDC188, PIM3, IKZF3

Column: 41467_2022_Article_33626.nxml--Gene
Genes (17): TNFRSF13B, LTBR, SMAD3, IKZF3, IL33, NEK6, ARNT, SLC22A4, EMSY, GATA3, HORMAD2, IL18RAP, CLEC16A, ABO, WDR36, RAB5B, NFKB1

Column: 41467_2022_33626_MOESM5_ESM.xlsx-Supplementary_Data_1-Unnamed_6
Caption: We performed genome-wide association analysis of all IURD cases (n = 6**1**)  Dataset 1
Genes (44): CDC42SE2, TMEM232, ZNF417, DYSF, IL18RAP, ITGAL, CLEC16A, ADSS1, CCDC188, IL33, LTBR, DUSP10, ZFHX3, ZBTB7A, TET2, NFKBIZ, GATA3, SLC22A4, EMSY, NEK6, ABO, CLHC1, HLA-DQA1, ARNT, SLC20A2, KCNJ5, PIM3, LST1, MAMSTR, IL18R1, IL33R, MUC21, SLC45A1, SLC12A8, NFKB1, ZEB2, WDR36, CYP2S1, KLHL1, ADAM23, HORMAD2, TNFRSF13B, RAB5B, CARMIL2

Column: 41467_2022_33626_MOESM5_ESM.xlsx-Supplementary_Data_2-Unnamed_3
Caption: We performed genome-wide association analysis of all IURD cases (n = 6**1**)  Dataset 1
Genes (22): HORMAD2, FOXN1, ADAM23, KLHL1, ABO, SLC20A2, LTBR, TET2, IL23R, ZNF417, SLC45A1, CARMIL2, PIM3, DUSP10, ZBTB7A, NFKB1, ITGAL, IKZF1, VGLL1, CCDC188, SLC12A8, AP1AR

Column: 41467_2022_33626_MOESM5_ESM.xlsx-Supplementary_Data_3-Unnamed_2
Caption: We performed genome-wide association analysis of all IURD cases (n = 6**1**)  Dataset 1
Genes (16): KLHL1, IL7R, NFKB1, SLC12A8, TET2, SMAD3, PZP, CCDC54, LTBR, NEK6, FBXO33, ADAM23, TSLP, ZBTB7A, KRT19, IL33

Column: 41467_2022_33626_MOESM5_ESM.xlsx-Supplementary_Data_4-Unnamed_8
Caption: We performed genome-wide association analysis of all IURD cases (n = 6**1**)  Dataset 1
Genes (36): IKZF1, ADAM23, GAS2L2, HORMAD2, GATA3, TET2, ZBTB7A, SLC22A4, NFKBIZ, LTBR, ARNT, IL18RAP, ANXA9, NFKB1, FADS2, SMAD3, TSLP, RAB5B, IL7R, PIM3, ZEB2, SLC12A8, IKZF3, SLC45A1, IL33, WDR36, SYT4, ABO, SPEF2, TNFRSF13B, KLHL1, DUSP10, CLEC16A, CYP2S1, PLEKHH3, NEK6

Column: 41467_2022_33626_MOESM5_ESM.xlsx-Supplementary_Data_5-Unnamed_5
Caption: We performed genome-wide association analysis of all IURD cases (n = 6**1**)  Dataset 1
Genes (53): GATA3, VGLL1, CCDC54, KCNJ5, PHOSPHO1, TSLP, SLC12A8, FBXO33, CCDC188, NEK6, DUSP10, PIM3, NFKBIZ, IL33, TMEM232, KLHL1, SMAD3, CLHC1, IL23R, CDC42SE2, DYSF, MAN2A1, FOXO1, IKZF1, NFKB1, SLC22A4, IL4R, ABO, IL7R, CLEC16A, KRT19, SLC45A1, ADAM23, ZBTB7A, LTBR, AP1AR, ZEB2, CYP2S1, SLC20A2, TET2, RAB5B, IKZF3, EMSY, ADSS1, ITGAL, NRXN3, PZP, ZNF417, FOXN1, HORMAD2, CARMIL2, MAMSTR, ARNT

Column: 41467_2022_33626_MOESM5_ESM.xlsx-Supplementary_Data_8-GENE
Caption: We performed genome-wide association analysis of all IURD cases (n = 6**1**)  Dataset 1
Genes (72): CSF2, CCDC188, ZMAT5, DAGLB, MTMR3, DEFB136, KLHL1, TNF, ORMDL3, ZGPAT, GTF2H4, LTBR, MUCL3, IL17REL, HLA-A, ITGAL, TSLP, IL2RB, ATF6B, TPD52L3, TET2, HLA-DRA, ZNF311, CLEC16A, NEK6, HLA-DOA, FAM241A, NR1D1, IL1R1, ANXA9, IL18R1, CTSK, IL33, CABP7, UQCR10, NF2, NFKB1, HLA-DQA1, RAB5B, VARS2, P4HA2, NELFE, DENND2B, IL18RAP, HLA-DQB1, IKBKB, GLDC, FUT2, IL33R, CFAP119, VDAC3, ARNT, WDR36, PSMB7, GATA3, CAMK4, ASCC2, HLA-B, TSBP1, MANBA, AMZ1, HORMAD2, GSDMB, ESR1, PPA2, CYP2S1, SLC2A4RG, DDR1, POU5F1, ZBTB7A, ARFRP1, TIFA

Column: 41467_2022_33626_MOESM5_ESM.xlsx-Supplementary_Data_8-SYMBOL
Caption: We performed genome-wide association analysis of all IURD cases (n = 6**1**)  Dataset 1
Genes (72): PSMB7, GATA3, LTBR, ARNT, HLA-DRA, DENND2B, CSF2, TET2, NFKB1, POU5F1, FAM241A, TSLP, DEFB136, CYP2S1, UQCR10, DDR1, P4HA2, GSDMB, MTMR3, ESR1, H3C1, NELFE, PPA2, NR1D1, ZBTB7A, ZMAT5, CFAP119, CTSK, GLDC, ZNF311, TSBP1, HLA-A, IL17REL, IL33, HLA-DQB1, IL18RAP, MUCL3, ITGAL, ORMDL3, HLA-DOA, ATF6B, SLC2A4RG, VDAC3, IL33R, DAGLB, CAMK4, MANBA, RAB5B, TIFA, ASCC2, IKBKB, ZGPAT, GTF2H4, TPD52L3, IL18R1, ANXA9, HLA-B, ARFRP1, CABP7, NEK6, IL1R1, WDR36, NF2, VARS2, HLA-DQA1, HORMAD2, FUT2, KLHL1, TNF, IL2RB, CLEC16A, AMZ1
